Source: Rummagene, which extracts columns of genes from supplementary tables. Genes are given as human symbols even where the study used another organism, and not in the table's order.

Genes (6): ATP5PF, F2, F3, F5, F7, F8
Column: ijn-20-8041.nxml-Table_3-Formula

Paper: PMC12205762
